Paper: PMC11645266
Source: Rummagene, which extracts columns of genes from supplementary tables. Genes are given as human symbols even where the study used another organism, and not in the table's order.

Column: 41591_2024_3233_MOESM1_ESM.pdf-1-S11
Genes (11): RPS21 RPS16 RPS25 RPS19 RPS17 RPS23 RPS15 RPS24 RPS26 RPS18 RPS13
